Source: Rummagene, which extracts columns of genes from supplementary tables. Genes are given as human symbols even where the study used another organism, and not in the table's order.

Genes (25): BCL3 BIRC3 CCL1 CFAP46 CHRNA6 CYTH4 EPHA2 FCGBP IER3 KREMEN2 LTB NFKB2 NFKBIA NINJ1 PGLYRP3 PGLYRP4 PRR9 RELB RGS16 SGK1 TNFAIP3 TNFRSF18 TNFSF10 TRAF4 WNT10A
Column: ji1602033.nxml--Unnamed_0
Caption: genes upregulated by 2-fold and 203 of these by 5-fold (Fig. 2A, 2B, Supplemental **Table I**)  Genes regulated by the PMA and TNF treatmentMIR146AWNT10ACHRNA6CCL1BIRC3BCL3RELBIL-4I1NFKBIALTBKREMEN2NFKB2PGLYRP4RGS16GATA3-AS1EPHA2IER3TTC40TNFSF10NINJ1TNFAIP3SGK1FCGBPCYTH4PRR9TNFRSF18TRAF4PGLYRP3

Paper: PMC5632840
